Paper: PMC6501036
Gene lists read by software from the paper's tables and supplementary files (Rummagene). Names were converted to human gene symbols, whatever the organism studied; row order is not kept.

Column: CAS-110-1573-s008.docx-0-Target
Caption: as an internal control. The RT‐qPCR primers for target genes are listed in Table **S1**  Click here for additional data file
Genes (14): IGFBP3, BCL2L11, HCFC1, ATF3, JUN, BCL2, TIAM1, CXCR4, TSPY1, SERPINE1, RUNX2, GAPDH, MDM4, KIT
